Paper: PMC10274859 (part 1 of 2)
Source: Rummagene, which extracts columns of genes from supplementary tables. Genes are given as human symbols even where the study used another organism, and not in the table's order.

Column: media-7.xlsx-All_baits-Supplemental_Table_1_List_of_all_baits; media-8.csv--IP; media-8.csv--IP_bait_gene
Caption: transcription, splicing, modification, 3’ end processing, nuclear export, localization, translation, and degradation (Figure 1A, **Supplemental Table 1**)
Genes (88): AGO2 ALYREF BUD13 CAPRIN1 CASC3 CHTOP CNOT2 CPSF7 CSTF2 CSTF2T DARS1 DCP2 DDX3X DGCR8 DHX38 DLD DLST EIF3A EIF4E EIF4G2 EPRS1 ERH EWSR1 EXOSC10 EXOSC2 EXOSC9 FUS FYTTD1 GPKOW HNRNPC HNRNPL IGF2BP1 IGF2BP2 KARS1 KGD4 LARP7 LIN28B LSM7 MCM2 METTL3 MFAP1 MSI2 NUP35 PAN2 PARN PCF11 POLR2A PRPF3 PRPF8 PTBP1 PUM2 RARS1 RBFOX2 RBM22 RPL10A RPL18 RPL23 RPL23A RPLP0 RPS2 RPS24 RPS3 RPS5 RPS6 RUVBL2 SART1 SF1 SF3A2 SF3B4 SNRNP200 SNRPA1 SNRPC SNRPD3 SNU13 SRSF1 SRSF4 SRSF5 SYMPK TAF15 THOC1 TIA1 U2AF2 UBAP2L UPF2 WBP11 WTAP XPO5 XRN1

Column: media-13.xlsx-AllSteps_betweenness-Bait_Name; media-13.xlsx-AllSteps_betwenness_norm-Unnamed_0
Caption: the highest centrality scores included ERH, SNRNP200, HNRNPL, CAPRIN1, and UBAP2L (Figure 4C and **Supplemental Table 7**)
Genes (1105): AAR2 AASS ABI2 ABRAXAS2 ACIN1 ACOT9 ACTC1 ACTL6A ADAR ADD1 ADD2 ADD3 AFDN AFF4 AFG3L2 AGAP3 AGK AGO2 AHNAK AIMP1 AIMP2 AKAP17A AKAP8 ALB ALDH18A1 ALYREF AMOT AMPD2 ANAPC1 ANAPC10 ANAPC13 ANAPC16 ANAPC4 ANAPC5 ANAPC7 ANXA6 AQR ARGLU1 ARHGAP19 ARHGEF2 ARID3A ASH2L ATAD3A ATAD3B ATP6V0A1 ATP6V0D1 ATP6V1A ATP6V1B2 ATP6V1C1 ATP6V1D ATP6V1E1 ATP6V1F ATP6V1G1 ATXN2 ATXN2L AURKAIP1 BABAM1 BAG2 BAIAP2 BANF1 BCAS2 BCKDHB BCKDK BCLAF1 BLM BOP1 BRD4 BRIX1 BRK1 BSG BUB3 BUD13 BUD31 BYSL C11orf98 C12orf43 C18orf21 C1D C1QBP C1orf35 C3 C8orf33 CAAP1 CALM1 CALU CAP1 CAPRIN1 CAPZB CARNMT1 CARS2 CASC3 CBX3 CCAR1 CCAR2 CCDC12 CCDC137 CCDC47 CCDC59 CCDC9 CCNYL1 CCT5 CD2BP2 CD59 CDC16 CDC23 CDC26 CDC27 CDC40 CDC42BPA CDC5L CDC73 CDK2AP1 CDKAL1 CEBPZ CENPV CEP170 CEP170B CEP44 CFAP20 CGGBP1 CGN CHCHD3 CHD4 CHD8 CHERP CHMP2B CHMP5 CHTOP CLASRP CLINT1 CLP1 CLTA CLTB CLTC CNOT1 CNOT2 CNOT9 COIL CORO1C CORO7-PAM16 CPNE3 CPSF1 CPSF2 CPSF3 CPSF4 CPSF6 CPSF7 CRNKL1 CRTC2 CSTF1 CSTF2 CSTF2T CSTF3 CTNNBL1 CTR9 CTSA CTTN CUX1 CWC15 CWC22 CWC27 CYFIP1 DARS1 DBN1 DBT DCAF7 DCD DCP2 DCXR DDX1 DDX10 DDX17 DDX20 DDX21 DDX23 DDX24 DDX27 DDX28 DDX31 DDX39B DDX3X DDX41 DDX42 DDX5 DDX50 DDX54 DDX56 DDX6 DEK DGCR8 DHX15 DHX16 DHX30 DHX38 DHX9 DIAPH3 DKC1 DLAT DLD DLST DNAAF10 DNAJB1 DNAJC13 DNAJC9 DNM1 DOCK7 DPCD DPY30 DPYSL2 DPYSL4 DPYSL5 DR1 DROSHA DSG2 DSP DYNLL2 EBNA1BP2 EDC3 EDC4 EEF1A1 EEF1A2 EEF1B2 EEF1D EEF1E1 EEF1G EFTUD2 EIF2S1 EIF2S2 EIF2S3 EIF3A EIF3B EIF3C EIF3D EIF3E EIF3F EIF3G EIF3I EIF3J EIF3K EIF3L EIF3M EIF4A1 EIF4A3 EIF4E EIF4G1 EIF4G2 EIF6 ELAVL1 EMD EML4 ENAH ENO1 ENY2 EPRS1 ERH ERLIN2 ESF1 EWSR1 EXOC4 EXOSC1 EXOSC10 EXOSC2 EXOSC3 EXOSC4 EXOSC5 EXOSC6 EXOSC7 EXOSC8 EXOSC9 FAM120A FAM168A FARSA FARSB FAU FBL FBXO45 FCF1 FDPS FGF7 FIP1L1 FLNB FLOT1 FLOT2 FMR1 FNBP4 FTSJ3 FUNDC2 FUS FXR1 FXR2 FYTTD1 G3BP1 G3BP2 G6PD GAPVD1 GAR1 GART GEMIN4 GEMIN5 GEMIN8 GIT1 GLRX3 GNAI1 GNAI3 GNAS GNB1 GNB2 GNG12 GNL2 GNL3 GORAB GPATCH11 GPATCH4 GPATCH8 GPC4 GPHN GPKOW GPN1 GPN3 GSE1 GSN GTF2I GTPBP4 GZF1 H1-0 H1-10 H1-2 H1-4 H2AC21 H2AX H2AZ1 H2BC11 H2BC12 H3C15 H4C1 HACL1 HDAC2 HECTD4 HELZ HEXIM1 HIC2 HNRNPA0 HNRNPA1 HNRNPA2B1 HNRNPA3 HNRNPAB HNRNPC HNRNPD HNRNPH1 HNRNPH2 HNRNPH3 HNRNPK HNRNPL HNRNPM HNRNPR HNRNPU HNRNPUL1 HP1BP3 HPRT1 HSP90AA1 HSP90AB1 IARS1 ICAM5 IGF2BP1 IGF2BP2 IGF2BP3 IK ILF2 ILF3 IMMT IMP3 IMP4 INO80 INTS13 IRF2BP1 IRS4 ISYNA1 IVNS1ABP KARS1 KCTD10 KCTD3 KDM1A KGD4 KHDRBS1 KHDRBS3 KHSRP KIF11 KIF21A KIF23 KIF2A KIF2C KIF7 KIFC1 KLHL12 KMT2D KNSTRN KPNA3 KRI1 KRR1 KRT13 KRT18 LAMTOR1 LARP1 LARP4 LARP4B LARP7 LARS1 LAS1L LBR LDB1 LDHA LEMD2 LENG8 LEO1 LIG3 LIMA1 LIN28B LLPH LMNA LMNB1 LMNB2 LMO4 LONP1 LRCH2 LRCH3 LSM1 LSM12 LSM2 LSM3 LSM4 LSM5 LSM6 LSM7 LSR LTV1 LUC7L LUC7L2 LUC7L3 LUZP1 LYAR LZTS2 MAD1L1 MAD2L1 MAGOHB MAP1B MAP2K2 MAP7 MARCKSL1 MATR3 MCCC1 MCCC2 MCM2 MCM3 MCM4 MCM5 MCM6 MCM7 MCRIP1 MDC1 MEPCE METTL3 MFAP1 MIB1 MICU1 MID1IP1 MIOS MITD1 MKI67 MMP16 MORC3 MOV10 MPHOSPH10 MPHOSPH6 MPRIP MRPL12 MRPL17 MRPL19 MRPL2 MRPL24 MRPL28 MRPL3 MRPL33 MRPL35 MRPL41 MRPL44 MRPL45 MRPL47 MRPL49 MRPL57 MRPS10 MRPS14 MRPS15 MRPS16 MRPS18A MRPS18B MRPS2 MRPS21 MRPS22 MRPS23 MRPS25 MRPS26 MRPS27 MRPS28 MRPS31 MRPS33 MRPS34 MRPS35 MRPS5 MRPS6 MRPS7 MRPS9 MSI2 MTA1 MTA2 MTREX MYCBP2 MYH10 MYH14 MYH9 MYL12B MYL6 MYO1B MYO1C MYO1D MYO6 NACC1 NAP1L1 NAT10 NCBP1 NCBP2 NCBP3 NCKAP1 NCOA5 NDUFB10 NDUFB5 NDUFS5 NEFL NEFM NEK10 NEURL4 NFYC NGDN NHP2 NKAP NKRF NME1-NME2 NMNAT1 NOC3L NOL10 NOL6 NOL9 NOLC1 NOM1 NONO NOP10 NOP16 NOP2 NOP53 NOP56 NOP58 NPAT NPM1 NSA2 NSUN2 NT5DC1 NUBPL NUCLEOLIN NUDCD3 NUDT21 NUFIP2 NUMB NUP107 NUP133 NUP153 NUP35 NUP42 NUP50 NUP98 NVL OAT OBI1 OGA OGDH OGDHL OGFR OTUD4 P3H1 P4HA1 PABPC1 PABPC4 PABPN1 PAF1 PAIP2 PAK1IP1 PAK2 PAN2 PARD3 PARN PARP1 PAWR PAXBP1 PCBP2 PCCA PCCB PCF11 PCM1 PCNT PDCD11 PDE4C PDHA1 PDHB PDHX PDK3 PDLIM3 PELP1 PES1 PFDN6 PGAM5 PGK1 PHB1 PHB2 PHF5A PHF6 PHRF1 PIH1D1 PIK3C2A PLEC PLRG1 PNMA2 PNN POLDIP3 POLR1C POLR1D POLR2A POLR2B POLR2C POLR2D POLR2E POLR2F POLR2G POLR2H POLR2I POLR2J POLR2K POLR2L POLR2M POLR3A POLR3B POLR3C POLR3E POLR3F POM121C POP1 PPAN-P2RY11 PPARD PPAT PPFIA1 PPHLN1 PPIE PPIG PPIH PPIL1 PPM1G PPP1CA PPP1CB PPP1CC PPP1R12A PQBP1 PRC1 PRDX4 PRKACA PRKAR1A PRKAR2A PRMT1 PRMT5 PRP4K PRPF19 PRPF3 PRPF31 PRPF38A PRPF38B PRPF4 PRPF40A PRPF6 PRPF8 PRPS1 PRPSAP2 PRRC2A PRRC2B PRRC2C PRSS1 PSMA7 PSMC3 PSMD2 PSMD4 PSME3 PSMF1 PSPC1 PTBP1 PTCD3 PTMS PUM1 PUM2 PWP1 PYCR1 PYCR2 QKI RABL6 RACGAP1 RAD51 RAE1 RAI14 RALA RALY RANBP2 RANGAP1 RARS1 RAVER1 RBBP4 RBBP5 RBBP6 RBBP7 RBFOX2 RBM10 RBM12B RBM14 RBM15 RBM15B RBM17 RBM22 RBM25 RBM28 RBM34 RBM39 RBM42 RBM6 RBM7 RBM8A RBMX RBMX2 RBMXL1 RCL1 RCOR1 RECQL RECQL5 REXO4 RIF1 RIOK2 RIOX2 RNF220 RNPC3 RNPS1 RP2 RPA1 RPAP2 RPAP3 RPF2 RPL10 RPL10A RPL11 RPL12 RPL13 RPL13A RPL14 RPL15 RPL17-C18orf32 RPL18 RPL18A RPL19 RPL21 RPL22 RPL23 RPL23A RPL24 RPL26 RPL26L1 RPL27 RPL27A RPL28 RPL29 RPL3 RPL30 RPL31 RPL32 RPL34 RPL35 RPL35A RPL36 RPL36A RPL36AL RPL37 RPL37A RPL4 RPL5 RPL6 RPL7 RPL7A RPL7L1 RPL8 RPL9 RPLP0 RPLP1 RPLP2 RPRD1A RPRD1B RPRD2 RPS10 RPS11 RPS12 RPS13 RPS14 RPS15 RPS15A RPS16 RPS17 RPS18 RPS19 RPS2 RPS20 RPS21 RPS23 RPS24 RPS25 RPS26 RPS27 RPS27A RPS27L RPS28 RPS29 RPS3 RPS3A RPS4X RPS5 RPS6 RPS7 RPS8 RPS9 RRBP1 RRP1 RRP12 RRP15 RRP1B RRP7A RRP8 RRP9 RRS1 RSL1D1 RSRC1 RTCB RTRAF RUVBL1 RUVBL2 SAFB SAFB2 SAMM50 SAP18 SAP30BP SARM1 SART1 SART3 SCAF1 SCAF8 SCYL1 SCYL2 SEC13 SEC16A SEC23IP SECISBP2 SEH1L SENP3 SERBP1 SETD2 SF1 SF3A1 SF3A2 SF3A3 SF3B1 SF3B2 SF3B3 SF3B4 SF3B5 SF3B6 SFPQ SFSWAP SGO2 SGTA SHCBP1 SHMT1 SIPA1 SKIC8 SLC4A1AP SLTM SLU7 SMAP2 SMARCA4 SMARCC2 SMNDC1 SMU1 SNAP23 SNIP1 SNRNP200 SNRNP40 SNRNP70 SNRPA SNRPA1 SNRPB SNRPB2 SNRPC SNRPD1 SNRPD2 SNRPD3 SNRPE SNRPF SNRPG SNU13 SNW1 SON SPAG5 SPECC1L SPOUT1 SPTBN1 SRGAP2 SRP19 SRP68 SRP72 SRPK2 SRRM1 SRRM2 SRRT SRSF1 SRSF10 SRSF12 SRSF2 SRSF3 SRSF4 SRSF5 SRSF6 SRSF7 SRSF8 SRSF9 SS18 SSBP1 SSBP3 STAU2 STK4 STOML2 SUB1 SUPT16H SUPT6H SURF6 SYF2 SYMPK SYNCRIP TAF15 TAF6L TCEA1 TDRD3 TERF2 TFAM TFG TFIP11 TGIF2LX THOC1 THOC2 THOC3 THOC5 THOC6 THOC7 THRAP3 TIA1 TIAL1 TIMM10 TIMM10B TIMM13 TIMM29 TIMM8A TIMM8B TIMM9 TJAP1 TJP1 TJP2 TLE1 TLE3 TLE4 TLK2 TMEM109 TMEM192 TMOD3 TMPO TOM1 TOM1L2 TOP1 TP53 TP53BP1 TP73 TPM1 TPM3 TPM4 TRA2A TRA2B TRIM21 TRIM27 TRIM28 TRIM65 TSLIG3A TSPO TSR1 TSSC4 TXNL4A U2AF2 U2SURP UACA UBA5 UBA52 UBAP2L UBE2I UBL5 UBR5 UBTF UCKL1 UPF1 UPF2 UPF3B UPRT USO1 USP10 USP39 USP5 UTP14A UTP18 UTP3 UTP4 VARS1 VASP VCP VIM VIRMA VPS28 VTA1 WASF2 WBP11 WDCP WDHD1 WDR12 WDR18 WDR33 WDR43 WDR55 WDR59 WDR77 WDR83 WRN WTAP XAB2 XPO5 XRCC1 XRCC5 XRCC6 XRN1 XRN2 YBX1 YES1 YLPM1 YME1L1 YTHDC1 YTHDF1 YTHDF2 YTHDF3 YWHAE YWHAQ ZBED3 ZBTB11 ZBTB21 ZC3H11A ZC3H13 ZC3H14 ZC3H18 ZC3H4 ZC3HAV1 ZC3HAV1L ZCCHC3 ZCCHC8 ZFC3H1 ZFP62 ZFR ZKSCAN1 ZKSCAN4 ZMAT2 ZMAT5 ZMYM3 ZMYND8 ZNF107 ZNF207 ZNF24 ZNF281 ZNF318 ZNF326 ZNF512 ZNF574 ZNF638 ZNF768 ZNF771 ZNHIT2 ZNRD2 ZRANB2

Column: media-8.csv--Bait
Caption: RBP PPI network contains 1125 distinct proteins (nodes) with 4351 interactions (edges) (Figure 1D, **Supplemental Table 2**)
Genes (512): ACTC1 AFF4 AFG3L2 AGK AGO2 AIMP1 AIMP2 ALDH18A1 ALYREF ANAPC10 ANAPC16 ANAPC5 ANAPC7 ARHGAP19 ARHGEF2 ASH2L ATAD3A ATAD3B ATXN2L BANF1 BCAS2 BOP1 BRD4 BRIX1 BUD13 BUD31 BYSL C1D C8orf33 CAPRIN1 CASC3 CCDC137 CD2BP2 CD59 CDC16 CDC23 CDC5L CEP170 CEP170B CEP44 CHERP CHTOP CLINT1 CLTA CLTB CLTC CNOT1 CNOT2 CNOT9 CPSF1 CPSF2 CPSF3 CPSF4 CPSF6 CPSF7 CRNKL1 CSTF1 CSTF2 CSTF2T CSTF3 CTTN DARS1 DBN1 DBT DCP2 DDX1 DDX17 DDX21 DDX24 DDX27 DDX28 DDX39B DDX3X DDX5 DDX50 DDX54 DDX56 DEK DGCR8 DHX15 DHX16 DHX30 DHX38 DHX9 DKC1 DLAT DLD DLST DPY30 DR1 DSG2 DSP DYNLL2 EBNA1BP2 EEF1E1 EFTUD2 EIF2S1 EIF2S2 EIF2S3 EIF3A EIF4A3 EIF4E EIF4G2 EIF6 ELAVL1 EMD ENY2 EPRS1 ERH ERLIN2 EWSR1 EXOC4 EXOSC10 EXOSC2 EXOSC3 EXOSC4 EXOSC5 EXOSC6 EXOSC7 EXOSC9 FBL FIP1L1 FLOT1 FLOT2 FTSJ3 FUS FXR2 FYTTD1 G3BP1 GAR1 GEMIN4 GEMIN8 GNAI1 GNAI3 GNAS GNB1 GNB2 GNG12 GNL2 GNL3 GPATCH4 GPKOW GPN3 GSE1 GTF2I GTPBP4 H1-10 H1-2 H1-4 H2AC21 H4C1 HNRNPA0 HNRNPA1 HNRNPA2B1 HNRNPA3 HNRNPC HNRNPD HNRNPH1 HNRNPH2 HNRNPK HNRNPL HNRNPR HNRNPU HNRNPUL1 HP1BP3 HSP90AA1 HSP90AB1 IARS1 IGF2BP1 IGF2BP2 IGF2BP3 ILF2 ILF3 IMP3 INO80 INTS13 IRS4 KARS1 KGD4 KHSRP KIF11 KIF2C KMT2D KNSTRN KRI1 KRR1 LARP1 LARP7 LARS1 LAS1L LBR LDHA LEMD2 LIN28B LLPH LMNA LMNB1 LMNB2 LRCH3 LSM12 LSM3 LSM5 LSM7 LTV1 LYAR MAP1B MATR3 MCCC2 MCM2 MCM3 MCM4 MCM5 MCM6 METTL3 MFAP1 MICU1 MID1IP1 MOV10 MPHOSPH10 MPRIP MRPL2 MRPL24 MRPL3 MRPL33 MRPL41 MRPL47 MRPL49 MRPS14 MRPS16 MRPS18B MRPS2 MRPS21 MRPS22 MRPS23 MRPS26 MRPS27 MRPS31 MRPS34 MRPS5 MRPS7 MSI2 MYCBP2 MYH10 MYH14 MYL12B NAP1L1 NCBP1 NCBP2 NHP2 NKRF NOC3L NOL6 NOL9 NOLC1 NOM1 NOP10 NOP2 NOP58 NPAT NPM1 NSUN2 NUCLEOLIN NUDT21 NUFIP2 NUP133 NUP153 NUP35 NUP42 NVL OBI1 OGA OGDH P3H1 PABPC1 PABPC4 PABPN1 PAN2 PARN PARP1 PAXBP1 PCF11 PCNT PDCD11 PDHA1 PDHB PDHX PELP1 PGK1 PHB1 PHB2 PHF5A POLDIP3 POLR1C POLR2A POLR2E POLR2L POM121C POP1 PPP1CA PPP1CC PPP1R12A PRKAR1A PRKAR2A PRMT5 PRPF19 PRPF3 PRPF40A PRPF6 PRPF8 PRRC2A PSPC1 PTBP1 PUM2 PWP1 PYCR1 RAD51 RAE1 RALA RALY RANGAP1 RARS1 RBBP5 RBBP6 RBFOX2 RBM14 RBM15 RBM22 RBM25 RBM28 RBM34 RBM39 RBM42 RBM8A RBMX RCL1 RCOR1 RECQL5 RIOX2 RNF220 RNPS1 RP2 RPL10 RPL10A RPL11 RPL12 RPL13 RPL13A RPL14 RPL15 RPL18 RPL18A RPL19 RPL21 RPL22 RPL23 RPL23A RPL24 RPL26 RPL27 RPL27A RPL28 RPL29 RPL3 RPL30 RPL31 RPL32 RPL34 RPL35 RPL35A RPL36 RPL37A RPL4 RPL5 RPL6 RPL7 RPL7A RPL7L1 RPL8 RPL9 RPLP0 RPLP1 RPLP2 RPS11 RPS12 RPS13 RPS14 RPS15 RPS15A RPS16 RPS17 RPS18 RPS19 RPS2 RPS20 RPS21 RPS23 RPS24 RPS25 RPS26 RPS27 RPS27L RPS28 RPS29 RPS3 RPS3A RPS4X RPS5 RPS6 RPS7 RPS8 RPS9 RRBP1 RRP1 RRP12 RRP15 RRP1B RRS1 RSL1D1 RTCB RTRAF RUVBL1 RUVBL2 SAFB2 SAP30BP SARM1 SART1 SEC23IP SENP3 SERBP1 SF1 SF3A1 SF3A2 SF3A3 SF3B1 SF3B2 SF3B3 SF3B4 SF3B5 SF3B6 SFSWAP SGTA SMU1 SNAP23 SNRNP200 SNRNP70 SNRPA SNRPA1 SNRPB SNRPC SNRPD1 SNRPD2 SNRPD3 SNRPE SNRPF SNRPG SNU13 SNW1 SON SPTBN1 SRP19 SRP68 SRP72 SRPK2 SRRM2 SRRT SRSF1 SRSF2 SRSF3 SRSF4 SRSF5 STOML2 SYMPK SYNCRIP TAF15 THOC1 THOC2 THOC3 THOC5 THOC7 TIA1 TIMM10 TIMM9 TMEM109 TMEM192 TMPO TP53 TPM3 TRA2A TRIM27 U2AF2 UACA UBAP2L UCKL1 UPF2 USP10 UTP14A VCP WBP11 WDR12 WDR18 WDR33 WTAP XAB2 XPO5 XRCC5 XRN1 YBX1 YTHDF1 YTHDF2 ZBTB11 ZMYND8 ZNF318

Column: media-8.csv--Prey; media-8.csv--IP_prey_gene; media-11.csv--Prey
Caption: RBP PPI network contains 1125 distinct proteins (nodes) with 4351 interactions (edges) (Figure 1D, **Supplemental Table 2**)
Genes (1078): AAR2 AASS ABI2 ABRAXAS2 ACIN1 ACOT9 ACTC1 ACTL6A ADAR ADD1 ADD2 ADD3 AFDN AFF4 AFG3L2 AGAP3 AGK AHNAK AIMP1 AIMP2 AKAP17A AKAP8 ALB ALDH18A1 ALYREF AMOT AMPD2 ANAPC1 ANAPC10 ANAPC13 ANAPC16 ANAPC4 ANAPC5 ANAPC7 ANXA6 AQR ARGLU1 ARHGAP19 ARHGEF2 ARID3A ASH2L ATAD3A ATAD3B ATP6V0A1 ATP6V0D1 ATP6V1A ATP6V1B2 ATP6V1C1 ATP6V1D ATP6V1E1 ATP6V1F ATP6V1G1 ATXN2 ATXN2L AURKAIP1 BABAM1 BAG2 BAIAP2 BANF1 BCAS2 BCKDHB BCKDK BCLAF1 BLM BOP1 BRD4 BRIX1 BRK1 BSG BUB3 BUD13 BUD31 BYSL C11orf98 C12orf43 C18orf21 C1D C1QBP C1orf35 C3 C8orf33 CAAP1 CALU CAP1 CAPRIN1 CAPZB CARNMT1 CARS2 CASC3 CBX3 CCAR1 CCAR2 CCDC12 CCDC137 CCDC47 CCDC59 CCDC9 CCNYL1 CCT5 CD2BP2 CD59 CDC16 CDC23 CDC26 CDC27 CDC40 CDC42BPA CDC5L CDC73 CDK2AP1 CDKAL1 CEBPZ CENPV CEP170 CEP170B CEP44 CFAP20 CGGBP1 CGN CHCHD3 CHD4 CHD8 CHERP CHMP2B CHMP5 CHTOP CLASRP CLINT1 CLP1 CLTA CLTB CLTC CNOT1 CNOT9 COIL CORO1C CORO7-PAM16 CPNE3 CPSF1 CPSF2 CPSF3 CPSF4 CPSF6 CPSF7 CRNKL1 CRTC2 CSTF1 CSTF2 CSTF2T CSTF3 CTNNBL1 CTR9 CTSA CTTN CUX1 CWC15 CWC22 CWC27 CYFIP1 DARS1 DBN1 DBT DCAF7 DCD DCXR DDX1 DDX10 DDX17 DDX20 DDX21 DDX23 DDX24 DDX27 DDX28 DDX31 DDX39B DDX3X DDX41 DDX42 DDX5 DDX50 DDX54 DDX56 DDX6 DEK DGCR8 DHX15 DHX16 DHX30 DHX38 DHX9 DIAPH3 DKC1 DLAT DLD DLST DNAAF10 DNAJB1 DNAJC13 DNAJC9 DNM1 DOCK7 DPCD DPY30 DPYSL2 DPYSL4 DPYSL5 DR1 DROSHA DSG2 DSP DYNLL2 EBNA1BP2 EDC3 EDC4 EEF1A1 EEF1A2 EEF1B2 EEF1D EEF1E1 EEF1G EFTUD2 EIF2S1 EIF2S2 EIF2S3 EIF3A EIF3B EIF3C EIF3D EIF3E EIF3F EIF3G EIF3I EIF3J EIF3K EIF3L EIF3M EIF4A1 EIF4A3 EIF4E EIF4G1 EIF6 ELAVL1 EMD EML4 ENAH ENO1 ENY2 EPRS1 ERH ERLIN2 ESF1 EWSR1 EXOC4 EXOSC1 EXOSC10 EXOSC2 EXOSC3 EXOSC4 EXOSC5 EXOSC6 EXOSC7 EXOSC8 EXOSC9 FAM120A FAM168A FARSA FARSB FAU FBL FBXO45 FCF1 FDPS FGF7 FIP1L1 FLNB FLOT1 FLOT2 FMR1 FNBP4 FTSJ3 FUNDC2 FUS FXR1 FXR2 FYTTD1 G3BP1 G3BP2 G6PD GAPVD1 GAR1 GART GEMIN4 GEMIN5 GEMIN8 GIT1 GLRX3 GNAI1 GNAI3 GNAS GNB1 GNB2 GNG12 GNL2 GNL3 GORAB GPATCH11 GPATCH4 GPATCH8 GPC4 GPHN GPN1 GPN3 GSE1 GSN GTF2I GTPBP4 GZF1 H1-0 H1-10 H1-2 H1-4 H2AC21 H2AX H3C15 H4C1 HACL1 HDAC2 HECTD4 HELZ HEXIM1 HIC2 HNRNPA0 HNRNPA1 HNRNPA2B1 HNRNPA3 HNRNPAB HNRNPC HNRNPD HNRNPH1 HNRNPH2 HNRNPH3 HNRNPK HNRNPL HNRNPM HNRNPR HNRNPU HNRNPUL1 HP1BP3 HPRT1 HSP90AA1 HSP90AB1 IARS1 ICAM5 IGF2BP1 IGF2BP2 IGF2BP3 IK ILF2 ILF3 IMMT IMP3 IMP4 INO80 INTS13 IRF2BP1 IRS4 ISYNA1 IVNS1ABP KARS1 KCTD10 KCTD3 KDM1A KGD4 KHDRBS1 KHDRBS3 KHSRP KIF11 KIF21A KIF23 KIF2A KIF2C KIF7 KIFC1 KLHL12 KMT2D KNSTRN KPNA3 KRI1 KRR1 KRT13 KRT18 LAMTOR1 LARP1 LARP4 LARP4B LARS1 LAS1L LBR LDB1 LDHA LEMD2 LENG8 LEO1 LIG3 LIMA1 LLPH LMNA LMNB1 LMNB2 LMO4 LONP1 LRCH2 LRCH3 LSM1 LSM12 LSM2 LSM3 LSM4 LSM5 LSM6 LSM7 LSR LTV1 LUC7L LUC7L2 LUC7L3 LUZP1 LYAR LZTS2 MAD1L1 MAD2L1 MAP1B MAP2K2 MAP7 MARCKSL1 MATR3 MCCC1 MCCC2 MCM3 MCM4 MCM5 MCM6 MCM7 MCRIP1 MDC1 MEPCE MFAP1 MIB1 MICU1 MID1IP1 MIOS MITD1 MKI67 MMP16 MORC3 MOV10 MPHOSPH10 MPHOSPH6 MPRIP MRPL12 MRPL17 MRPL19 MRPL2 MRPL24 MRPL28 MRPL3 MRPL33 MRPL35 MRPL41 MRPL44 MRPL45 MRPL47 MRPL49 MRPL57 MRPS10 MRPS14 MRPS15 MRPS16 MRPS18A MRPS18B MRPS2 MRPS21 MRPS22 MRPS23 MRPS25 MRPS26 MRPS27 MRPS28 MRPS31 MRPS33 MRPS34 MRPS35 MRPS5 MRPS6 MRPS7 MRPS9 MTA1 MTA2 MTREX MYCBP2 MYH10 MYH14 MYH9 MYL12B MYL6 MYO1B MYO1C MYO1D MYO6 NACC1 NAP1L1 NAT10 NCBP1 NCBP2 NCBP3 NCKAP1 NCOA5 NDUFB10 NDUFB5 NDUFS5 NEFL NEFM NEK10 NEURL4 NFYC NGDN NHP2 NKAP NKRF NME1-NME2 NMNAT1 NOC3L NOL10 NOL6 NOL9 NOLC1 NOM1 NONO NOP10 NOP16 NOP2 NOP53 NOP56 NOP58 NPAT NPM1 NSA2 NSUN2 NT5DC1 NUBPL NUCLEOLIN NUDCD3 NUDT21 NUFIP2 NUMB NUP107 NUP133 NUP153 NUP42 NUP50 NUP98 NVL OAT OBI1 OGA OGDH OGDHL OGFR OTUD4 P3H1 P4HA1 PABPC1 PABPC4 PABPN1 PAF1 PAIP2 PAK1IP1 PAK2 PARD3 PARP1 PAWR PAXBP1 PCBP2 PCCA PCCB PCM1 PCNT PDCD11 PDE4C PDHA1 PDHB PDHX PDK3 PDLIM3 PELP1 PES1 PFDN6 PGAM5 PGK1 PHB1 PHB2 PHF5A PHF6 PHRF1 PIH1D1 PIK3C2A PLEC PLRG1 PNMA2 PNN POLDIP3 POLR1C POLR1D POLR2A POLR2B POLR2C POLR2D POLR2E POLR2F POLR2G POLR2H POLR2I POLR2J POLR2K POLR2L POLR2M POLR3A POLR3B POLR3C POLR3E POLR3F POM121C POP1 PPARD PPAT PPFIA1 PPHLN1 PPIE PPIG PPIH PPIL1 PPM1G PPP1CA PPP1CB PPP1CC PPP1R12A PQBP1 PRC1 PRDX4 PRKACA PRKAR1A PRKAR2A PRMT1 PRMT5 PRP4K PRPF19 PRPF3 PRPF31 PRPF38A PRPF38B PRPF4 PRPF40A PRPF6 PRPF8 PRPS1 PRPSAP2 PRRC2A PRRC2B PRRC2C PRSS1 PSMA7 PSMC3 PSMD2 PSMD4 PSME3 PSMF1 PSPC1 PTBP1 PTCD3 PTMS PUM1 PWP1 PYCR1 PYCR2 QKI RABL6 RACGAP1 RAD51 RAE1 RAI14 RALA RALY RANBP2 RANGAP1 RARS1 RAVER1 RBBP4 RBBP5 RBBP6 RBBP7 RBFOX2 RBM10 RBM12B RBM14 RBM15 RBM15B RBM17 RBM22 RBM25 RBM28 RBM34 RBM39 RBM42 RBM6 RBM7 RBM8A RBMX RBMX2 RBMXL1 RCL1 RCOR1 RECQL RECQL5 REXO4 RIF1 RIOK2 RIOX2 RNF220 RNPC3 RNPS1 RP2 RPA1 RPAP2 RPAP3 RPF2 RPL10 RPL10A RPL11 RPL12 RPL13 RPL13A RPL14 RPL15 RPL18 RPL18A RPL19 RPL21 RPL22 RPL23 RPL23A RPL24 RPL26 RPL26L1 RPL27 RPL27A RPL28 RPL29 RPL3 RPL30 RPL31 RPL32 RPL34 RPL35 RPL35A RPL36 RPL36AL RPL37 RPL37A RPL4 RPL5 RPL6 RPL7 RPL7A RPL7L1 RPL8 RPL9 RPLP0 RPLP1 RPLP2 RPRD1A RPRD1B RPRD2 RPS10 RPS11 RPS12 RPS13 RPS14 RPS15 RPS15A RPS16 RPS17 RPS18 RPS19 RPS2 RPS20 RPS21 RPS23 RPS24 RPS25 RPS26 RPS27 RPS27A RPS27L RPS28 RPS29 RPS3 RPS3A RPS4X RPS5 RPS6 RPS7 RPS8 RPS9 RRBP1 RRP1 RRP12 RRP15 RRP1B RRP7A RRP8 RRP9 RRS1 RSL1D1 RSRC1 RTCB RTRAF RUVBL1 RUVBL2 SAFB SAFB2 SAMM50 SAP18 SAP30BP SARM1 SART1 SART3 SCAF1 SCAF8 SCYL1 SCYL2 SEC13 SEC16A SEC23IP SECISBP2 SEH1L SENP3 SERBP1 SETD2 SF1 SF3A1 SF3A2 SF3A3 SF3B1 SF3B2 SF3B3 SF3B4 SF3B5 SF3B6 SFPQ SFSWAP SGO2 SGTA SHCBP1 SHMT1 SIPA1 SKIC8 SLC4A1AP SLTM SLU7 SMAP2 SMARCA4 SMARCC2 SMNDC1 SMU1 SNAP23 SNIP1 SNRNP200 SNRNP40 SNRNP70 SNRPA SNRPA1 SNRPB SNRPB2 SNRPC SNRPD1 SNRPD2 SNRPD3 SNRPE SNRPF SNRPG SNU13 SNW1 SON SPAG5 SPECC1L SPOUT1 SPTBN1 SRGAP2 SRP19 SRP68 SRP72 SRPK2 SRRM1 SRRM2 SRRT SRSF1 SRSF10 SRSF12 SRSF2 SRSF3 SRSF4 SRSF5 SRSF6 SRSF7 SRSF8 SRSF9 SS18 SSBP1 SSBP3 STAU2 STK4 STOML2 SUB1 SUPT16H SUPT6H SURF6 SYF2 SYMPK SYNCRIP TAF15 TAF6L TCEA1 TDRD3 TERF2 TFAM TFG TFIP11 TGIF2LX THOC1 THOC2 THOC3 THOC5 THOC6 THOC7 THRAP3 TIAL1 TIMM10 TIMM10B TIMM13 TIMM29 TIMM8A TIMM8B TIMM9 TJAP1 TJP1 TJP2 TLE1 TLE3 TLE4 TLK2 TMEM109 TMEM192 TMOD3 TMPO TOM1 TOM1L2 TOP1 TP53 TP53BP1 TP73 TPM1 TPM3 TPM4 TRA2A TRA2B TRIM21 TRIM27 TRIM28 TRIM65 TSLIG3A TSPO TSR1 TSSC4 TXNL4A U2AF2 U2SURP UACA UBA5 UBA52 UBAP2L UBE2I UBL5 UBR5 UBTF UCKL1 UPF1 UPF3B UPRT USO1 USP10 USP39 USP5 UTP14A UTP18 UTP3 UTP4 VARS1 VASP VCP VIM VIRMA VPS28 VTA1 WASF2 WBP11 WDCP WDHD1 WDR12 WDR18 WDR33 WDR43 WDR55 WDR59 WDR77 WDR83 WRN WTAP XAB2 XRCC1 XRCC5 XRCC6 XRN2 YBX1 YES1 YLPM1 YME1L1 YTHDC1 YTHDF1 YTHDF2 YTHDF3 YWHAE YWHAQ ZBED3 ZBTB11 ZBTB21 ZC3H11A ZC3H13 ZC3H14 ZC3H18 ZC3H4 ZC3HAV1 ZC3HAV1L ZCCHC3 ZCCHC8 ZFC3H1 ZFP62 ZFR ZKSCAN1 ZKSCAN4 ZMAT2 ZMAT5 ZMYM3 ZMYND8 ZNF107 ZNF207 ZNF24 ZNF281 ZNF318 ZNF326 ZNF512 ZNF574 ZNF638 ZNF768 ZNF771 ZNHIT2 ZNRD2 ZRANB2

Column: media-8.csv--SEC_gene_A
Caption: RBP PPI network contains 1125 distinct proteins (nodes) with 4351 interactions (edges) (Figure 1D, **Supplemental Table 2**)
Genes (480): ACTC1 AFF4 AFG3L2 AGK AIMP1 AIMP2 ALDH18A1 ALYREF ANAPC10 ANAPC16 ANAPC5 ANAPC7 ARHGAP19 ARHGEF2 ASH2L ATAD3A ATAD3B ATXN2L BANF1 BCAS2 BOP1 BRD4 BRIX1 BUD31 BYSL C1D C8orf33 CALM1 CAPRIN1 CCDC137 CD2BP2 CD59 CDC16 CDC23 CDC5L CEP170 CEP170B CEP44 CHERP CHTOP CLINT1 CLTA CLTB CLTC CNOT1 CNOT2 CNOT9 CPSF1 CPSF2 CPSF3 CPSF4 CPSF6 CPSF7 CRNKL1 CSTF1 CSTF2 CSTF3 CTTN DARS1 DBN1 DBT DCP2 DDX1 DDX17 DDX21 DDX24 DDX27 DDX28 DDX39B DDX5 DDX50 DDX54 DDX56 DEK DGCR8 DHX15 DHX16 DHX30 DHX9 DKC1 DLAT DLD DLST DPY30 DR1 DSG2 DSP DYNLL2 EBNA1BP2 EEF1E1 EFTUD2 EIF2S1 EIF2S2 EIF2S3 EIF4A3 EIF6 ELAVL1 EMD ENY2 EPRS1 ERLIN2 EXOC4 EXOSC10 EXOSC3 EXOSC4 EXOSC5 EXOSC6 EXOSC7 EXOSC9 FBL FIP1L1 FLOT1 FLOT2 FTSJ3 FXR2 G3BP1 GAR1 GEMIN4 GEMIN8 GNAI1 GNAI3 GNAS GNB1 GNB2 GNG12 GNL2 GNL3 GPATCH4 GPN3 GSE1 GTF2I GTPBP4 H1-10 H1-2 H1-4 H2AC21 H2AZ1 H2BC11 H2BC12 H4C1 HNRNPA0 HNRNPA1 HNRNPA2B1 HNRNPA3 HNRNPD HNRNPH1 HNRNPH2 HNRNPK HNRNPL HNRNPR HNRNPU HNRNPUL1 HP1BP3 HSP90AA1 HSP90AB1 IARS1 IGF2BP1 IGF2BP2 IGF2BP3 ILF2 ILF3 IMP3 INO80 INTS13 IRS4 KARS1 KGD4 KHSRP KIF11 KIF2C KMT2D KNSTRN KRI1 KRR1 LARP1 LARS1 LAS1L LBR LDHA LEMD2 LIN28B LLPH LMNA LMNB1 LMNB2 LRCH3 LSM12 LSM3 LSM5 LTV1 LYAR MAGOHB MAP1B MATR3 MCCC2 MCM2 MCM3 MCM4 MCM5 MCM6 MFAP1 MICU1 MID1IP1 MOV10 MPHOSPH10 MPRIP MRPL2 MRPL24 MRPL3 MRPL33 MRPL41 MRPL47 MRPL49 MRPS14 MRPS16 MRPS18B MRPS2 MRPS21 MRPS22 MRPS23 MRPS26 MRPS27 MRPS31 MRPS34 MRPS5 MRPS7 MYCBP2 MYH10 MYH14 MYL12B NAP1L1 NCBP1 NCBP2 NHP2 NKRF NOC3L NOL6 NOL9 NOLC1 NOM1 NOP10 NOP2 NOP58 NPAT NPM1 NSUN2 NUCLEOLIN NUDT21 NUFIP2 NUP133 NUP153 NUP42 NVL OBI1 OGA OGDH P3H1 PABPC1 PABPC4 PABPN1 PARP1 PAXBP1 PCNT PDCD11 PDHA1 PDHB PDHX PELP1 PGK1 PHB1 PHB2 PHF5A POLDIP3 POLR1C POLR2E POLR2L POM121C POP1 PPAN-P2RY11 PPP1CA PPP1CC PPP1R12A PRKAR1A PRKAR2A PRMT5 PRPF19 PRPF40A PRPF6 PRPF8 PRRC2A PSPC1 PTBP1 PWP1 PYCR1 RAD51 RAE1 RALA RALY RANGAP1 RARS1 RBBP5 RBBP6 RBM14 RBM15 RBM25 RBM28 RBM34 RBM39 RBM42 RBM8A RBMX RCL1 RCOR1 RECQL5 RIOX2 RNF220 RNPS1 RP2 RPL10 RPL10A RPL11 RPL12 RPL13 RPL13A RPL14 RPL15 RPL17-C18orf32 RPL18 RPL18A RPL19 RPL21 RPL22 RPL23 RPL23A RPL24 RPL26 RPL27 RPL27A RPL28 RPL29 RPL3 RPL30 RPL31 RPL32 RPL34 RPL35 RPL35A RPL36 RPL36A RPL37A RPL4 RPL5 RPL6 RPL7 RPL7A RPL7L1 RPL8 RPL9 RPLP0 RPLP1 RPLP2 RPS11 RPS12 RPS13 RPS14 RPS15 RPS15A RPS16 RPS17 RPS18 RPS19 RPS2 RPS20 RPS21 RPS23 RPS24 RPS25 RPS26 RPS27 RPS27L RPS28 RPS29 RPS3 RPS3A RPS4X RPS5 RPS6 RPS7 RPS8 RPS9 RRBP1 RRP1 RRP12 RRP15 RRP1B RRS1 RSL1D1 RTCB RTRAF RUVBL1 RUVBL2 SAFB2 SAP30BP SARM1 SART1 SEC23IP SENP3 SERBP1 SF3A1 SF3A2 SF3A3 SF3B1 SF3B2 SF3B3 SF3B4 SF3B5 SF3B6 SFSWAP SGTA SMU1 SNAP23 SNRNP200 SNRNP70 SNRPA SNRPA1 SNRPB SNRPD1 SNRPD2 SNRPD3 SNRPE SNRPF SNRPG SNW1 SON SPTBN1 SRP19 SRP68 SRP72 SRPK2 SRRM2 SRRT SRSF1 SRSF2 SRSF3 SRSF4 STOML2 SYMPK SYNCRIP TAF15 THOC2 THOC3 THOC5 THOC7 TIMM10 TIMM9 TMEM109 TMEM192 TMPO TP53 TPM3 TRA2A TRIM27 UACA UBAP2L UBE2I UCKL1 USP10 UTP14A VCP WDR12 WDR18 WDR33 XAB2 XRCC5 YBX1 YTHDF1 YTHDF2 ZBTB11 ZMYND8 ZNF318
